Source: Rummagene, which extracts columns of genes from supplementary tables. Genes are given as human symbols even where the study used another organism, and not in the table's order.

Genes (24): BAG1, TTC1, DNAJB12, HSPA4, DNAJC17, DNAJC12, CCT2, DNAJB13, DNAJC5, CDC37, CDC27, HSPA2, HSF1, GAK, FKBP4, VCP, SGTB, HSPA1B, HSP90AB1, BAG3, FKBP1B, TTC12, PFDN2, DNAJB5
Column: Table_5.XLSX-TableS5-name; Table_5.XLSX-TableS5-GeneID2
Caption: classified as at least moderate (absolute SSMD score of > 1.28; Figure 1B and **Supplementary Table 5**)  Significant hits from the primary and secondary screen RNAi screens  Click here for additional data file

Genes (21): FKBP1B, TTC12, CCT2, HSF1, HSP90AB1, DNAJC12, BAG3, HSPA1B, HSPA2, GAK, TTC1, DNAJC17, BAG1, HSPA4, CDC27, DNAJB12, FKBP4, PFDN2, CDC37, DNAJC5, SGTB
Column: Table_5.XLSX-TableS5-Alt_Name

Genes (74): DNAJA4, CCT2, DNAJB6, SGTB, HSPB8, DNAJB1, DNAJC18, DNAJB13, PACRG, UNC45B, BAG2, HSPA12B, HSP90AA1, DNAJB5, DNAJC22, BAG5, DNAJC12, CDC27, HSPB3, HSPB6, HSPH1, DNAJA2, CRYAB, HSF2, DNAJC27, HSPA4, HSPA1A, HSPA1L, DNAJC24, HSF1, HSPA14, DNAJC5, HSPA8, HSPB1, TTC12, DNAJC5B, DNAJC7, HSPA12A, HSF4, DNAJC17, PFDN2, HSPB7, HSPA6, DNAJC21, HSPA4L, CCT5, DNAJB14, FKBP1B, PTGES3, DNAJC6, BAG6, DNAJB7, DNAJC13, TTC1, DNAJC11, BAG4, DNAJC2, HSPA1B, PFDN5, CDC37, DNAJC16, VCP, DNAJC8, DNAJA1, BAG1, FKBP4, HSPA2, DNAJB12, GAPDH, ST13, DNAJB2, BAG3, HSP90AB1, DNAJB4
Column: Table_4.XLSX-qPCR_primers-Gene
Caption: RNA and used to evaluate gene expression by qPCR using the primers listed in **Supplementary Table 4**  Primer sequences for evaluation of gene knockdown using qPCR  Click here for additional data file

Genes (111): HSPA1A, DNAJC22, NKTR, BAG5, HSF4, PFDN6, DNAJB4, DNAJB2, CHORDC1, TTC1, BAG1, DNAJC7, HSF1, HSPA4L, DNAJC6, SGTA, PDRG1, CDC23, CCT3, HSP90AB1, DNAJA4, DNAJC16, DNAJC5, DNAJC8, CCT4, DNAJB1, GAK, DNAJC12, NASP, CCT7, TELO2, BBS4, VBP1, DNAJC18, DNAJB5, DNAJC11, PFDN4, BAG3, HSPA1L, HSPB8, ST13, CDC37L1, FKBP5, CCT6B, CCT6A, CCT2, DNAJC2, HSPA12B, STUB1, OGT, AIP, HSPA4, DNAJA2, DNAJB7, HSPBP1, HSPA12A, PFDN1, FKBP8, DNAJC13, IFIT5, DNAJC17, CCT8, CDC16, HOPX, DNAJB6, HSPB6, TTC12, LONRF3, BBS10, FKBP2, FKBP4, BAG4, VCP, BAG2, TCP1, HSPA2, HSPB3, IFIT1, DNAJC27, HSPA6, DNAJC5B, HSF2, HSPA8, FKBP1A, PDCL, HSPA14, RPAP3, HSPB7, CDC37, DNAJA1, FKBP1B, IFIT3, SGTB, DNAJB14, DNAJB12, LONRF1, HSP90AA1, PFDN5, MKKS, SACS, UNC45B, HSPB1, IFT88, CRYAB, HSPH1, PFDN2, BBS12, AHSA1, CDC27, PACRG, UNC45A
Column: Table_3.XLSX-esiRNA-Gene_name
Caption: siRNA (MISSION esiRNA, Sigma-Aldrich, United States) for all genes for which esiRNA were available (**Supplementary Table 3**)  esiRNA information for screened genes  Click here for additional data file

Genes (113): FKBP2, CCT6B, FKBP8, HSF4, HSPA1L, DNAJB4, BBS4, TTC1, AIP, HSPA6, SGTA, CCT3, DNAJC11, GAK, CDC16, PDRG1, PDCL, DNAJC22, TCP1, SGTB, HSPB1, HSPA1A, VCP, BAG5, DNAJC17, CDC23, HSPB8, DNAJC27, DNAJA2, CCT8, UNC45A, CCT2, FKBP1B, PFDN2, TELO2, NKTR, DNAJC16, PFDN6, HSPA12B, DNAJC5, CCT4, PFDN4, DNAJC2, UNC45B, DNAJB1, CHORDC1, DNAJC13, MKKS, DNAJB6, HSPA2, HSPA4, RPAP3, HSPA12A, DNAJB13, IFIT1, HSPA4L, HOPX, DNAJC7, CRYAB, DNAJA1, BAG4, AHSA1, HSF1, DNAJB5, STUB1, DNAJC12, CCT7, HSPB3, SACS, HSPA14, PFDN1, PFDN5, BAG2, IFIT5, HSPB7, HSPH1, DNAJB7, DNAJC18, FKBP5, TTC12, DNAJB14, DNAJC8, HSPB6, ST13, LONRF1, VBP1, LONRF3, HSPA1B, DNAJB2, BBS10, DNAJC6, BAG3, HSP90AA1, HSPA8, IFT88, CDC27, HSP90AB1, DNAJB12, PACRG, OGT, HSF2, FKBP4, DNAJC5B, HSPBP1, BAG1, CDC37, NASP, FKBP1A, IFIT3, CCT6A, DNAJA4, CDC37L1, BBS12
Column: Table_2.XLSX-TableS2-Name
Caption: Supplementary Table 1. From this list, endoribonuclease-prepared siRNA (esiRNA) were commercially available for 114 (**Supplementary Table 2**)  Results of the toxicity, knockdown efficiency, and SSMD for evaluated genes  Click here for additional data file

Genes (112): HSPA1B, BAG3, CRYAB, IFT88, CCT6B, HSPA8, HSF2, CHORDC1, DNAJC13, CCT8, HSPA12B, GAK, HSPA1L, DNAJC5, LONRF1, FKBP5, DNAJB14, DNAJA4, FKBP4, CDC16, LONRF3, DNAJB4, HOPX, PDRG1, NASP, IFIT5, HSPB3, TTC1, HSP90AB1, PFDN1, FKBP1A, DNAJC2, PDCL, FKBP1B, DNAJB2, HSPB7, PFDN5, PACRG, SGTB, BAG2, HSPH1, VBP1, HSPA1A, DNAJB1, DNAJB13, MKKS, SACS, DNAJC7, CDC27, AIP, UNC45A, DNAJC5B, VCP, AHSA1, CDC37L1, DNAJA1, NKTR, HSPA4L, TELO2, DNAJC12, DNAJB5, CCT7, CCT4, HSPA4, HSPB1, TTC12, PFDN2, HSPA12A, PFDN4, BAG4, IFIT3, DNAJA2, HSPBP1, HSPB8, DNAJC17, CCT3, OGT, BBS12, FKBP8, HSF1, IFIT1, UNC45B, DNAJC11, PFDN6, DNAJB7, DNAJC8, FKBP2, HSPB6, HSPA14, CDC23, CCT2, HSF4, DNAJC16, DNAJB12, CDC37, BBS10, SGTA, CCT6A, DNAJC6, BAG1, STUB1, HSPA2, DNAJB6, BAG5, DNAJC18, BBS4, RPAP3, DNAJC22, HSPA6, DNAJC27, ST13, HSP90AA1
Column: Table_2.XLSX-TableS2-GeneID2

Genes (106): CCT4, FKBP2, DNAJB12, DNAJB4, BAG4, CDC16, HSP90AB1, DNAJC27, STIP1, CCT3, CCT6A, BAG5, IFIT1, DNAJA1, DNAJC8, CDC27, HSPH1, BBS10, DNAJA2, SGTB, CCT8, DNAJC12, HSPA14, ST13, DNAJC13, DNAJC7, HSP90AA1, HSPB7, DNAAF4, HSPA1A, BAG2, DNAJC25, PFDN4, DNAJC6, LONRF1, HSPB1, FKBP1A, HSPBP1, DNAJC30, BAG3, NKTR, DNAJB6, DNAJC18, DNAJB2, FKBP4, PFDN2, CDC37, STUB1, FKBPL, GAK, PFDN1, FKBP8, NASP, BAG1, BAG6, HSPA2, PDRG1, PFDN6, DNAJC2, FKBP1B, HSPA1B, OGT, HSF4, IFIT5, HSF1, DNAJC24, CCT7, DNAJC16, HOPX, CDC37L1, IFT88, HSPA12A, HSF2, HSPA4L, PFDN5, AIP, DNAJB1, CDC23, PACRG, FKBP5, DNAJB14, DNAJC5, MKKS, RPAP3, TELO2, TTC12, DNAJC17, HSPB6, BBS12, HSPB8, VBP1, HSPA8, SGTA, SACS, HSPA4, CRYAB, CCT5, CCT2, IFIT3, HSPA1L, DNAJC21, HSPB3, BBS4, AHSA1, LONRF3, TTC1
Column: Table_1.XLSX-TableS1-NAME
Caption: protein atlas.1 This list was inspected individually, and missing known chaperone/co-chaperone genes were included (**Supplementary Table 1**)  Description of the genes selected for evaluation  Click here for additional data file

Genes (122): SACS, CDC23, HSPA8, CCT5, FKBP1A, ST13, DNAJC5B, DNAJB7, TCP1, IFIT1, CCT2, DNAJA2, CDC37L1, HSPA1A, BAG6, FKBPL, BAG3, CCT6A, FKBP5, HSPA4, DNAJB6, DNAJC16, OGT, HSF4, HSF2, CCT6B, DNAJB14, HSPA2, DNAJB12, DNAAF4, DNAJC5, HSP90AA1, LONRF3, HSPB8, PFDN5, DNAJC24, DNAJC7, BBS10, GAK, VBP1, PACRG, DNAJC6, SGTA, IFIT5, UNC45A, HSPB7, CRYAB, FKBP2, DNAJA1, DNAJC13, CCT4, HSPB1, FKBP4, AIP, DNAJB2, HSP90AB1, HSPA1B, STUB1, DNAJC12, BAG1, DNAJA4, IFIT3, HSF1, DNAJC27, PFDN2, HSPBP1, VCP, HSPA12A, DNAJC25, HSPA4L, MKKS, DNAJB5, IFT88, NKTR, CCT3, DNAJC2, RPAP3, BAG5, PDRG1, DNAJC22, DNAJB4, BBS4, PFDN4, HSPH1, UNC45B, TELO2, DNAJC30, BAG4, DNAJC18, DNAJB13, TTC1, CDC16, CHORDC1, DNAJB1, TTC12, CDC27, DNAJC11, DNAJC8, BBS12, HSPA1L, HSPB6, STIP1, HSPB3, DNAJC17, LONRF1, PFDN1, BAG2, CCT7, HSPA12B, PDCL, PFDN6, NASP, HOPX, HSPA6, SGTB, DNAJC21, CDC37, FKBP8, CCT8, FKBP1B, AHSA1, HSPA14
Column: Table_1.XLSX-TableS1-Gene

Paper: PMC9125393
